Paper: PMC12663108
Source: Rummagene, which extracts columns of genes from supplementary tables. Genes are given as human symbols even where the study used another organism, and not in the table's order.

Column: 41467_2025_65820_MOESM2_ESM.xlsx-S5_Sig_Ind__SNPs-Unnamed_2; 41467_2025_65820_MOESM2_ESM.xlsx-S6_replication-Unnamed_2
Genes (81): ADAMTS3, ADH1A, ADH1B, ALDH1A2, APOA4, APOE, BSPH1, CADM2, CALCB, CETP, COPB1, CPS1, CTXND2, CYP20A1, CYP24A1, CYP26A1, CYP2R1, DHCR7, DOK7, DSG1, EBF2, FOXO6, GALNT2, GC, GCKR, HAL, HAVCR1, HSD17B11, INSC, JMJD1C, KIF20B, KLC1, KLHL18, LRP6, MAT1A, MAU2, MED23, MEF2A, MGAT4C, MOB1B, MTARC1, NADSYN1, NEGR1, NPAS2, NPAS4, NPFFR2, NRIP1, PADI1, PCSK9, PDE3B, PIP5K1A, PLA2G3, POU2F3, PSMA1, PTH, PURG, RABGAP1, RER1, RRAS2, SDR42E1, SEC23A, SERPINB11, SHANK2, SLC4A4, SLCO1B1, SMARCA4, SOX6, SPON1, STX1B, SUGP1, SULT2A1, TFDP2, TM6SF2, TMPRSS11E, TNFAIP8, UBXN2B, UGT2B4, UGT2B7, UVRAG, WIPI1, ZBTB7B

Column: 41467_2025_65820_MOESM2_ESM.xlsx-S8_FUMA_gene_joint-Unnamed_1
Genes (334): ABI2, ADAMTS3, ADH1A, ADH1B, ADH6, ALB, ALDH1A2, AMDHD1, AMIGO3, AMT, ANGPTL3, ANKRD17, ANXA9, APEH, APOA1, APOA4, APOA5, APOB, APOC1, APOC3, APOE, ARG1, ARHGEF2, ARNT, ARSG, ASH1L, ATP13A1, BCAM, BCAS1, BCKDK, BCL7C, BMAL1, BSN, BSPH1, BTBD10, BUD13, C11orf58, C2CD4D, CADM2, CALCA, CALCB, CAMKV, CARF, CCDC121, CCDC38, CCDC93, CDHR4, CELF3, CELSR2, CERS2, CETP, CGN, CILP2, CKS1B, CLK2, COPB1, CPS1, CRCT1, CRNN, CRX, CTF1, CTSK, CTSS, CYP20A1, CYP24A1, CYP2R1, CYP7A1, DAG1, DAP3, DCK, DCST2, DGAT2, DHCR7, DOCK7, DOK7, DSG1, DYDC1, DYDC2, EBF2, EIF2B4, EIF4E, ENPP3, ENSA, ENTREP3, FAR1, FBXL19, FBXO33, FDPS, FLAD1, FLG, FLG2, FOXO6, GABPB2, GALNT2, GATAD2A, GBA1, GC, GCKR, GEMIN2, GMIP, GMPPB, GNAT1, GOLPH3L, GON4L, GPN1, GPR21, GPX1, GRSF1, HAL, HAPLN4, HCN3, HERPUD1, HORMAD1, HRNR, HSD17B11, HSD3B7, ICA1L, IFT172, INKA1, INSC, INSIG2, IP6K1, IVL, JMJD1C, KAT8, KHDC4, KIF20B, KLK10, KLK11, KLK12, KLK8, KLK9, KPLCE, KPRP, KRTAP5-7, KRTAP5-8, KRTCAP3, LCE1A, LCE1B, LCE1C, LCE1D, LCE1E, LCE1F, LCE3A, LCE3E, LCE4A, LCE5A, LCE6A, LDLR, LELP1, LENEP, LINGO4, LIPC, LIPG, LPAR2, LTA4H, LYSMD4, MAT1A, MAU2, MDH2, MED23, MEF2A, MIA2, MINDY1, MOB1B, MOGAT2, MON1A, MORN1, MROH2A, MST1, MST1R, MSTO1, MTARC1, NADSYN1, NBEAL1, NCAN, NDUFA13, NECTIN2, NEGR1, NICN1, NPAS4, NPFFR2, NRBF2, NRBP1, NRIP1, OAF, ORAI3, PADI1, PADI3, PAFAH1B2, PANK1, PBX4, PBXIP1, PCSK7, PCSK9, PDE3B, PEX10, PI4KB, PIP5K1A, PKLR, PLEKHA7, PNN, POR, POU2F3, PPM1G, PRSS36, PRSS53, PRSS8, PRUNE1, PRXL2A, PSMA1, PSMD4, PSRC1, PTH, PURG, PYGO2, RAB2A, RABGAP1, RAPH1, RASSF6, RBM5, RBM6, RC3H2, REEP3, RER1, RFX5, RHOA, RIIAD1, RIT1, RNF123, RNF214, RORC, RRAS2, RUFY3, RUSC1, RXFP4, S100A10, S100A11, SCAMP3, SDR42E1, SEC23A, SELENBP1, SEMA3F, SERPINB13, SERPINB3, SERPINB4, SETD1A, SETDB1, SHANK2, SHC1, SIDT2, SIK3, SLC4A1AP, SLC4A4, SLCO1A2, SLCO1B1, SMCP, SNRPF, SNX17, SNX27, SOX6, SPATA31H1, SPRR1B, SPRR2A, SPRR2B, SPRR2D, SPRR2E, SPRR2F, SPRR2G, SPRR3, SRRM3, SSR2, STRBP, STX1B, STX4, STYXL1, SUGP1, SULT2A1, SUPT7L, SYT11, TAGLN, TCHH, TCHHL1, TCTA, TDRD15, TDRKH, TM6SF2, TNFAIP8, TOMM40, TPRX1, TPRX2, TRAIP, TRAPPC6B, TSKU, TSSK6, UBA7, UBQLN4, UBXN2B, UGT1A1, UGT1A10, UGT1A3, UGT1A4, UGT1A5, UGT1A6, UGT1A7, UGT1A8, UGT1A9, UGT2A3, UGT2B10, UGT2B11, UGT2B15, UGT2B28, UGT2B4, UGT2B7, USP1, USP3, USP4, UVRAG, VKORC1, WDR12, WIPI1, YJEFN3, YY1AP1, ZBTB26, ZBTB6, ZBTB7B, ZNF101, ZNF512, ZNF513, ZNF646, ZNF668, ZNF680, ZNF687, ZPR1

Column: 41467_2025_65820_MOESM2_ESM.xlsx-S8_FUMA_gene_joint-Unnamed_8
Genes (335): ABI2, ADAMTS3, ADH1A, ADH1B, ADH6, ALB, ALDH1A2, AMDHD1, AMIGO3, AMT, ANGPTL3, ANKRD17, ANXA9, APEH, APOA1, APOA4, APOA5, APOB, APOC1, APOC3, APOE, ARG1, ARHGEF2, ARNT, ARSG, ASH1L, ATP13A1, BCAM, BCAS1, BCKDK, BCL7C, BMAL1, BSN, BSPH1, BTBD10, BUD13, C11orf58, C2CD4D, CADM2, CALCA, CALCB, CAMKV, CARF, CCDC121, CCDC38, CCDC93, CDHR4, CELF3, CELSR2, CERS2, CETP, CGN, CILP2, CKS1B, CLK2, COPB1, CPS1, CRCT1, CRNN, CRX, CTF1, CTSK, CTSS, CYP20A1, CYP24A1, CYP2R1, CYP7A1, DAG1, DAP3, DCK, DCST2, DGAT2, DHCR7, DOCK7, DOK7, DSG1, DYDC1, DYDC2, EBF2, EIF2B4, EIF4E, ENPP3, ENSA, ENTREP3, FAR1, FBXL19, FBXO33, FDPS, FLAD1, FLG, FLG2, FNDC3A, FOXO6, GABPB2, GALNT2, GATAD2A, GBA1, GC, GCKR, GEMIN2, GMIP, GMPPB, GNAT1, GOLPH3L, GON4L, GPN1, GPR21, GPX1, GRSF1, HAL, HAPLN4, HCN3, HERPUD1, HORMAD1, HRNR, HSD17B11, HSD3B7, ICA1L, IFT172, INKA1, INSC, INSIG2, IP6K1, IVL, JMJD1C, KAT8, KHDC4, KIF20B, KLK10, KLK11, KLK12, KLK8, KLK9, KPLCE, KPRP, KRTAP5-7, KRTAP5-8, KRTCAP3, LCE1A, LCE1B, LCE1C, LCE1D, LCE1E, LCE1F, LCE3A, LCE3E, LCE4A, LCE5A, LCE6A, LDLR, LELP1, LENEP, LINGO4, LIPC, LIPG, LPAR2, LTA4H, LYSMD4, MAT1A, MAU2, MDH2, MED23, MEF2A, MIA2, MINDY1, MOB1B, MOGAT2, MON1A, MORN1, MROH2A, MST1, MST1R, MSTO1, MTARC1, NADSYN1, NBEAL1, NCAN, NDUFA13, NECTIN2, NEGR1, NICN1, NPAS4, NPFFR2, NRBF2, NRBP1, NRIP1, OAF, ORAI3, PADI1, PADI3, PAFAH1B2, PANK1, PBX4, PBXIP1, PCSK7, PCSK9, PDE3B, PEX10, PI4KB, PIP5K1A, PKLR, PLEKHA7, PNN, POR, POU2F3, PPM1G, PRSS36, PRSS53, PRSS8, PRUNE1, PRXL2A, PSMA1, PSMD4, PSRC1, PTH, PURG, PYGO2, RAB2A, RABGAP1, RAPH1, RASSF6, RBM5, RBM6, RC3H2, REEP3, RER1, RFX5, RHOA, RIIAD1, RIT1, RNF123, RNF214, RORC, RRAS2, RUFY3, RUSC1, RXFP4, S100A10, S100A11, SCAMP3, SDR42E1, SEC23A, SELENBP1, SEMA3F, SERPINB13, SERPINB3, SERPINB4, SETD1A, SETDB1, SHANK2, SHC1, SIDT2, SIK3, SLC4A1AP, SLC4A4, SLCO1A2, SLCO1B1, SMCP, SNRPF, SNX17, SNX27, SOX6, SPATA31H1, SPRR1B, SPRR2A, SPRR2B, SPRR2D, SPRR2E, SPRR2F, SPRR2G, SPRR3, SRRM3, SSR2, STRBP, STX1B, STX4, STYXL1, SUGP1, SULT2A1, SUPT7L, SYT11, TAGLN, TCHH, TCHHL1, TCTA, TDRD15, TDRKH, TM6SF2, TNFAIP8, TOMM40, TPRX1, TPRX2, TRAIP, TRAPPC6B, TSKU, TSSK6, UBA7, UBQLN4, UBXN2B, UGT1A1, UGT1A10, UGT1A3, UGT1A4, UGT1A5, UGT1A6, UGT1A7, UGT1A8, UGT1A9, UGT2A3, UGT2B10, UGT2B11, UGT2B15, UGT2B28, UGT2B4, UGT2B7, USP1, USP3, USP4, UVRAG, VKORC1, WDR12, WIPI1, YJEFN3, YY1AP1, ZBTB26, ZBTB6, ZBTB7B, ZNF101, ZNF512, ZNF513, ZNF646, ZNF668, ZNF680, ZNF687, ZPR1
